Paper: PMC12400671
Source: Rummagene, which extracts columns of genes from supplementary tables. Genes are given as human symbols even where the study used another organism, and not in the table's order.

Column: 12906_2025_Article_4905.nxml-Table_3-SRC
Genes (15): AKT1, RHOA, MAPK8, EGFR, PRKACA, BCL2L1, HK1, BID, APRT, ITGB2, PTK2, HRAS, PDE4D, BAX, GRB2
